Gene lists read by software from the paper's tables and supplementary files (Rummagene). Names were converted to human gene symbols, whatever the organism studied; row order is not kept.

Genes (16): CEBPA NRAS TET2 RUNX1 BCOR TP53 EZH2 JAK2 U2AF1 NPM1 ASXL1 SRSF2 SF3B1 DNMT3A IDH2 STAG2
Column: 277_2024_6033_MOESM1_ESM.docx-0-Gene

Paper: PMC11868317
